Paper: PMC5943355
Gene lists read by software from the paper's tables and supplementary files (Rummagene). Names were converted to human gene symbols, whatever the organism studied; row order is not kept.

Column: 41598_2018_Article_25059.nxml--Gene
Caption: To gain further insight into the role(s) of the NBCn**1**  Putative binding candidates for NBCn1 C-terminal in MCF-7 cellsProtein sorting machineryAP2A1AP2B1AP2M1CLTACLTCEEA1Rab5ARab5BRab5CRab8ARab11Scaffolding proteinsGNB2L1CTTNProtein degradation machineryLAMP1LAMP2UBA1UBA6UBE2V1UBE2NSYVN1UBR4RBX1HUWE1STUB1Retromer and WASH complexSNX1SNX2SNX5SNX6VPS26aVPS26bVPS29VPS35SNX27KIAA0196Polarity complexSCRIBLLGL1
Genes (29): AP2A1, AP2B1, AP2M1, CLTA, CLTC, CTTN, EEA1, HUWE1, LAMP1, LAMP2, LLGL1, RACK1, RBX1, SCRIB, SNX1, SNX2, SNX27, SNX5, SNX6, STUB1, SYVN1, UBA1, UBA6, UBE2N, UBE2V1, UBR4, VPS29, VPS35, WASHC5
